Gene lists read by software from the paper's tables and supplementary files (Rummagene). Names were converted to human gene symbols, whatever the organism studied; row order is not kept.

Genes (381): COQ5 VPS35L HEBP2 KRT10 ACTA1 ALDH5A1 PFN2 HLA-DRB4 ADSL PGK1 BOD1L1 NDRG2 NUP155 HSPA5 VCP ATP2A1 CA2 KLHL41 COQ9 ETFB MPRIP MB SLC25A11 PRKAR2A SDHA LDHB RTN4 GRIK3 UBA52 MYOM1 P4HB CA1 TICRR GOT2 NDUFS3 TNNC2 EIF5A ANXA6 SELENBP1 TF AK2 FBP2 ALDH1B1 PGM1 IMPA1 AK1 NEURL4 TPI1 TPT1 MYOF UQCRB PRDX6 ATP2A2 MCM7 EIF4A2 NIPSNAP2 HSPA8 ANKRD2 NPEPPS ARL6IP5 PRDX5 ALDOA HSPB7 GLRX LAMC1 MYL1 ZNF646 MDH2 PDHA1 ALAD HK1 UGP2 UQCRQ GRIP2 ISOC2 CRYAB MYLK2 IFNA2 GSN MYO3A HSPB6 LIMCH1 HSPA1B CYB5R1 KRT2 SYPL2 PLIN3 SDHB ESD USP5 MYL2 ADAMTSL1 BIN1 CYC1 APOA4 TNNT3 AKR1C2 ACADS ATP5F1D PABPC4 CASQ2 UBE2N MUC16 CFL2 ZNF304 HSPB2 ATP5F1C PCYOX1 LGALS1 PARK7 MYL3 ADH5 AHCY C3 PCMT1 SACS ALB CBR1 OGDH ACSL1 ADSS1 QDPR PKM CYP46A1 FTL FGG LDHA MAST3 ATP5F1A FGA FKBP1A PYGM VDAC2 JUP PHB2 COX5A MACROD1 ECH1 SHF NNT VDAC3 MEIOC AKR1B1 TRIM72 TNNI2 PDLIM3 COX4I1 PRDX3 AK3 CYCS ARHGDIA ATP1A2 ACAA2 ARNT2 UQCRC2 PHPT1 FLNC ALDH4A1 ATP5F1B GDI2 HADH GAMT YWHAE HSPE1 ATP5MF VPS13D COX5B MGAT4B ALDH1A1 RNF41 APOA1 ATP5MG MYOM2 ABHD14B ACOT2 EEF1A2 FABP3 ACO2 GLO1 CSTB GSTP1 LTA4H BLVRB HPX DYNC2H1 TUFM IDH2 PFKL CAPN1 PPP2R1A ZNF729 HSPD1 MDH1 MYH2 WDR1 SCML2 PFKM PREP CALM3 NDUFA8 HUWE1 OLA1 RYR2 GPI HAGH PHKB RTN2 GSTM3 PRDX1 NDUFA9 CAT FH SUCLA2 HBB PRKAR1A UQCR10 UCHL1 TRRAP UQCRFS1 HSPA2 HIBADH HADHB PDHB HSDL2 SUCLG1 COQ8A TPM2 GRHPR IMPA2 A2M ACADM CKB CACNA1B LDB3 VDAC1 CTDP1 ETFDH CAPNS1 CAND2 S100A1 ACTBL2 TUBA4A ACADVL UBA1 ETFA ADPRHL1 GC ACAT1 ATP5PD HBA1 VIM PADI2 GYS1 PPIA PIEZO2 NDUFS1 AMPD1 DECR1 SERPINA1 NT5C3A TANK TUBB4B PLCE1 SLC25A12 CASQ1 HSP90AB1 NUTF2 IDH3A HECTD4 VPS13C DNAH9 CS PSMA7 RYR1 FSIP2 HADHA IDI2 GAPDH CMBL DGLUCY PGAM2 ECI1 NIPSNAP3B GLRX3 NEB MSN MYBPC2 DUSP3 GSTM5 MYL11 TNNT1 RAB10 ATP5PO FTH1 SLC25A4 EPHX1 KRT1 ZNF780B DLST FHL1 CYB5R3 DDAH1 ACTN2 SLC25A3 CA3 PRDX2 PFN1 L1TD1 GPT MIF NME2 CKMT2 MYBPC1 CAP2 RAN CKM ALDH9A1 MYH7 CISD1 BSG SOD1 GATD3 HBG2 VCL SLC4A1 H2AC4 DBI PTGR2 LMCD1 EEF1G ENO3 GBE1 HSPB1 SLC27A2 USP14 HABP4 SOD2 PEBP1 LUM GYG1 DYSF DDT COXFA4 ANXA2 UQCRC1 HINT1 GSTO1 HSPA9 SMYD1 ORM1 RNH1 ECHS1 TTN GANAB LRRC20 GOT1 AGL KRT9 GCN1 TTR SRL GPD1L DNAH8 COX7A1 ATP5PB ANXA11 ANXA5 DLAT GSTM2 HRC SAR1B NQO2 DLD ACYP2 MT-CO2 ALDOC AAMDC EEF2 PRKACA APEH GPD1
Column: Table_1.XLSX-Final_data-Unnamed_4
Caption: 1378 ± 628 AU, p = 0.018. All proteomics data can be found in **Supplementary File S1**  Click here for additional data file

Paper: PMC7135893
